Source: Rummagene, which extracts columns of genes from supplementary tables. Genes are given as human symbols even where the study used another organism, and not in the table's order.

Genes (33): IFNA16, BECN1, ATG7, ULK2, BECN2, IFNG, PIK3R4, GABARAPL2, ULK1, IFNA14, ATG3, PRKAA1, ATG4A, IFNA7, ATG4B, IFNA13, IFNA1, IFNA5, IFNA21, ATG4D, IFNA4, ATG4C, INS, IFNA6, PIK3C3, GABARAPL1, IFNA10, PRKAA2, IFNA8, IFNA2, IFNA17, ATG5, GABARAP
Column: mmc1.xlsx-Autophagy_related_genes-ATG12
Caption: Multimedia component 1

Genes (85): PRKAR1B, AKT2, TP53, CASP9, DFFB, DFFA, IL1RAP, PRKAR1A, TNFRSF10D, BAX, CYCS, IL1A, IRAK2, BCL2L1, ENDOG, PIK3R2, BAD, CAPN1, PIK3R1, MAP3K14, PIK3CB, BIRC2, MYD88, APAF1, TRAF2, IL1R1, IL3, FADD, NFKB1, CASP8, PIK3R3, CASP6, PIK3R5, PRKACG, PIK3CA, BIRC3, CFLAR, XIAP, IL3RA, TNF, NGF, CHP2, FASLG, PPP3CC, BCL2, BID, CAPN2, PPP3R2, CASP3, NFKBIA, ATM, PRKX, TNFSF10, PPP3CA, CASP7, EXOG, IKBKB, PRKACB, IRAK1, CHUK, CSF2RB, CASP10, PIK3CD, PRKAR2B, PRKACA, PPP3R1, AKT3, IRAK3, TNFRSF1A, TRADD, RELA, CHP1, NTRK1, PRKAR2A, IKBKG, RIPK1, TNFRSF10B, FAS, TNFRSF10C, ENDOD1, PIK3CG, IL1B, TNFRSF10A, PPP3CB, AKT1
Column: mmc1.xlsx-Apoptosis_related_genes-AIFM1
Caption: Multimedia component 1

Genes (46): TNF, BIRC2, BIRC3, CFLAR, YBX3, GSDME, TLR4, FZD9, TLR3, BOK, TRAF2, MLKL, ALKBH7, RIPK1, SPATA2, FADD, MT3, BNIP3, MAP3K5, CYLD, CD14, TRPM7, PELI1, PPIF, FASLG, TMEM123, IRF3, ARHGEF2, IPMK, ITPK1, PYGL, CASP8, TSPO, HEBP2, UCN, CAV1, FAS, TICAM1, PGAM5, TICAM2, TP53, RIPK3, LY96, RBCK1, DNM1L, SLC25A4
Column: mmc1.xlsx-Necrosis_related_genes-BAX
Caption: Multimedia component 1

Genes (156): ITPK1, XIAP, DFFA, IRAK3, IL1A, TLR3, MAP3K14, SLC25A4, GABARAP, AKT1, CSF2RB, PPP3R1, CHP2, PRKAR1A, ENDOG, IFNA16, IFNA14, PPP3R2, IFNA4, ALKBH7, CHP1, ATG4A, PRKACB, AKT2, TNFRSF1A, ATG4B, PYGL, IL1R1, BAX, IFNA13, PRKAR2B, ATG5, ATM, BECN2, PIK3CA, IFNA5, PRKAA2, BNIP3, CAPN1, BIRC3, PELI1, PIK3R2, MT-CO2, CASP9, TRADD, TNFRSF10A, GABARAPL1, BIRC2, AKT3, PRKAR1B, CASP10, GSDME, FASLG, IFNA8, IRF3, FADD, BCL2, PRKAA1, PGAM5, IKBKG, IRAK2, PRKACA, PIK3R3, PIK3R1, CASP3, CAV1, IL1RAP, BID, SPATA2, IL3, IFNA21, MT3, LY96, CYLD, CASP8, IFNG, CD14, DFFB, IFNA17, RIPK3, TSPO, CYCS, PIK3CD, PIK3CB, MYD88, PRKAR2A, CASP7, IKBKB, PIK3CG, TNFSF10, TNF, IRAK1, TRPM7, INS, TRAF2, CHUK, PPP3CC, PIK3C3, PRKX, RIPK1, NGF, TNFRSF10C, PPIF, TNFRSF10D, HEBP2, ARHGEF2, IL1B, ATG7, IL3RA, BOK, TNFRSF10B, FZD9, TMEM123, BCL2L1, RBCK1, APAF1, TP53, PPP3CB, PIK3R5, UCN, IPMK, EXOG, NFKB1, BAD, YBX3, TLR4, CASP6, ATG4C, ATG12, RELA, TICAM1, NFKBIA, ULK1, NTRK1, CFLAR, MAP3K5, TICAM2, AIFM1, ATG4D, DNM1L, ULK2, IFNA6, PRKACG, PIK3R4, IFNA2, CAPN2, IFNA7, ENDOD1, MLKL, PPP3CA, GABARAPL2, ATG3, FAS, IFNA1, IFNA10, BECN1
Column: mmc1.xlsx-geneExp-id
Caption: Multimedia component 1

Genes (136): RIPK3, CYCS, MLKL, NFKB1, ATG4B, CASP9, CHP1, IRF3, CD14, TRAF2, BCL2, BIRC2, ENDOG, TP53, BIRC3, NFKBIA, TSPO, MAP3K5, AKT2, IL1RAP, PIK3CA, MAP3K14, TLR4, FAS, PPP3CB, DFFB, IRAK2, CAV1, RELA, RIPK1, TNFRSF10B, SPATA2, ATG3, TMEM123, PRKAR2B, IL3RA, IL1B, XIAP, CASP8, PYGL, GABARAPL2, ATM, CAPN1, MYD88, IKBKB, DNM1L, NTRK1, PIK3R2, CASP7, AKT1, ATG7, PPIF, PGAM5, BAD, CFLAR, EXOG, NGF, ULK2, GSDME, IRAK3, DFFA, CASP10, TNFSF10, ENDOD1, PRKACB, PRKAR1B, PPP3R1, PPP3CA, GABARAP, PELI1, IPMK, PRKAR2A, IFNG, PIK3C3, PIK3R5, UCN, MT-CO2, PIK3R4, TNF, ATG5, ITPK1, CASP3, TNFRSF10A, TNFRSF10C, PRKAR1A, TICAM2, AKT3, PIK3CB, TNFRSF10D, BOK, PRKAA1, FASLG, IL1R1, APAF1, FZD9, BID, AIFM1, PIK3CG, CYLD, GABARAPL1, ARHGEF2, IKBKG, HEBP2, CHUK, TLR3, LY96, BECN1, RBCK1, PRKX, IL1A, SLC25A4, PRKACA, BNIP3, ATG4C, IRAK1, ATG4A, TRPM7, BCL2L1, BAX, PIK3CD, YBX3, PIK3R1, CAPN2, ULK1, PIK3R3, TICAM1, TRADD, ALKBH7, PRKAA2, FADD, ATG4D, CSF2RB, PPP3CC, TNFRSF1A, CASP6, ATG12
Column: mmc1.xlsx-diff_value-gene
Caption: Multimedia component 1

Genes (110): BAX, PRKAR2B, PRKAR2A, YBX3, RBCK1, CFLAR, PIK3R5, PPP3CB, TSPO, IRF3, CYCS, PGAM5, AKT3, IL1B, ARHGEF2, ULK1, PIK3CG, PIK3CD, PRKX, GABARAPL1, ATG4B, MT-CO2, PRKAR1A, IRAK1, TNFSF10, TLR4, PIK3R1, LY96, BAD, FAS, BCL2, NFKB1, BNIP3, PPIF, EXOG, CHP1, TNFRSF10A, TNFRSF10D, TNFRSF10B, CASP6, GABARAPL2, IL3RA, TRPM7, ALKBH7, ULK2, SPATA2, ATG4D, PIK3R4, BIRC3, ENDOG, BOK, PPP3R1, NGF, PYGL, IKBKB, SLC25A4, MAP3K14, TLR3, RIPK1, GABARAP, CAPN1, MLKL, CASP3, ATG4A, CASP8, PIK3R3, PRKAR1B, TICAM1, IKBKG, TNFRSF1A, PIK3C3, IPMK, AIFM1, BID, CYLD, CD14, ATG3, IRAK2, ATM, BIRC2, IRAK3, MAP3K5, PIK3CA, CASP10, FZD9, IL1RAP, ENDOD1, TRAF2, PRKAA1, BCL2L1, PIK3R2, HEBP2, CAV1, GSDME, DFFA, ATG4C, UCN, FADD, CSF2RB, AKT1, TRADD, PPP3CA, ATG7, MYD88, NFKBIA, PRKACB, IL1R1, DNM1L, PELI1, PPP3CC
Column: mmc1.xlsx-diff_genes-RELA
Caption: Multimedia component 1

Genes (111): MAP3K14, PRKAR2B, BID, PRKAR1B, PIK3R1, CASP3, TNFSF10, ATM, TNFRSF10A, IL3RA, LY96, PIK3R5, BAX, FAS, PPIF, MT-CO2, BOK, ULK2, MYD88, GABARAP, DFFA, UCN, BCL2, PRKACB, IRAK2, SPATA2, ATG4C, PRKAA1, BNIP3, CFLAR, SLC25A4, PRKAR1A, BCL2L1, PIK3R3, ATG7, IRF3, RBCK1, ENDOD1, NFKB1, PIK3R4, IRAK1, CAPN1, CHP1, MAP3K5, CAV1, TSPO, ATG3, PYGL, EXOG, IRAK3, TRPM7, PIK3CG, AKT3, CASP6, BIRC2, CASP10, IPMK, NFKBIA, PELI1, ATG4B, ATG4D, BIRC3, IKBKB, TRAF2, CSF2RB, FZD9, IL1RAP, GSDME, AKT1, TNFRSF10B, AIFM1, PPP3R1, TLR4, GABARAPL2, CYLD, PRKAR2A, HEBP2, PRKX, DNM1L, PIK3CA, ARHGEF2, TRADD, IL1R1, ATG4A, ALKBH7, PGAM5, TNFRSF1A, TLR3, BAD, PPP3CA, GABARAPL1, PPP3CC, YBX3, RELA, PIK3R2, PIK3CD, IKBKG, TNFRSF10D, ULK1, FADD, RIPK1, PIK3C3, CD14, MLKL, NGF, CYCS, PPP3CB, IL1B, TICAM1, ENDOG, CASP8
Column: mmc1.xlsx-diff_geneExp-id
Caption: Multimedia component 1

Genes (5): NFKBIA, PIK3CA, ATG4A, GABARAPL2, AIFM1
Column: mmc1.xlsx-coef_value-id; mmc1.xlsx-drugCor-Gene; mmc1.xlsx-GSE1456_geneExp-geneNames
Caption: Multimedia component 1

Genes (119): DCDC2B, ACY3, ICAM5, FAT3, CD19, POU5F1B, CERS3, EDDM13, ARHGAP40, KRT222, CPA6, SCARA5, MYT1, SAA2, PI16, TNNT3, RHEX, PXDNL, PTGDS, SPIB, PTPRN2, TTN, FGF12, COL11A2, FIBCD1, CEACAM6, NEB, IL6, MEGF11, CD52, ATOH8, MYBPC1, FSD1, CIDEC, SSTR1, CD300LG, TNNI2, SPIN2A, SYT8, LOXL4, IL33R, PDIA2, CLDN5, ITIH3, CDHR1, PM20D1, CTSG, CCL19, PEX5L, GRIA2, DIPK1C, TNNC2, APOBEC2, CHIT1, IGFN1, HSD17B13, RRAD, IGSF10, LEP, BCL2A1, HAP1, CAVIN2, GDF10, KLK10, AMN, OMG, KRT17, OSR1, APLP1, CXCL2, GDPD2, B3GALT2, EPHX3, ACKR1, PYGM, PDK4, CEACAM5, FSD2, ATP1A3, KRT6A, MS4A1, IL20RB, MYL11, BGLAP, ALKAL2, SAA1, MYH1, ASGR2, CDX1, DES, TRIM36, FGFBP2, PAX5, ECRG4, SYCP3, GJB1, GPR17, CA3, CXCL1, CNR2, APOA1, MYH8, MT1M, ADRB1, KCNK7, SLC8A2, NIBAN3, LRRTM2, SLC27A2, CPB1, AGMO, FAM181B, RELN, CCL14, PRKACB, KCNA5, TREML2, BLK, FOSB
Column: mmc1.xlsx-riskdiff_geneExp-ID
Caption: Multimedia component 1

Paper: PMC10643282
